Paper: PMC11187347 (part 2 of 5)
Gene lists read by software from the paper's tables and supplementary files (Rummagene). Names were converted to human gene symbols, whatever the organism studied; row order is not kept.

Column: Table_1.XLSX-Supplementary_Table_5-Unnamed_1
Genes (1730): ENGASE, DLL4, LMAN2L, AMY2B, KLK12, CPLX1, CCDC134, ENTPD5, CSF1R, BOLA1, UST, HSPA1A, AKR1D1, CFHR3, PZP, NAGLU, HMGCS2, SNPH, RCAN1, HDGFL3, HSPA13, PTPN7, TAPBP, PGLYRP3, CXCL11, DCLK1, ADI1, SMPD1, BOLA3, EFNB2, AZGP1, SPON2, NEO1, GFER, LRIG1, CD209, ZG16B, CXCL10, CXCL12, GZMM, SLAMF6, DNAJB4, PRSS3, HSD17B14, PCSK1, ADAM23, B4GALT6, GAA, TRIM3, S100A9, STAMBPL1, TSG101, CTSF, TAC1, PTGES2, MAPK13, LBP, APRT, FKBP2, TXNDC15, COL6A1, ALAD, SEMA3E, CNTNAP2, NLGN1, HTATIP2, SIGLEC9, SERPINB13, MAX, TGFBR3, NADK, NT5C, ENPP5, SRL, GSTO1, C6, PIK3CG, NUDT12, PDCD6, CCNH, SPINT2, FKBP1B, GRAP2, SEMA3C, F7, LDHA, TCN2, FSTL3, FCRL3, NCAN, PLG, NOTCH3, RALB, ADH7, PRSS2, C4BPA, PRKCA, MANSC1, IGFBP3, RARRES2, MGAT4B, LILRB1, SELENOW, A4GALT, LGALS3BP, CREB3L4, B3GAT3, TXNDC5, NTF3, LRRC15, ANTXR2, LYZ, PNP, RPIA, FCGR2B, LIFR, GSTT2B, PLAAT2, NSF, EDAR, VIT, SVEP1, TPSB2, DPEP2, TAGLN, VEGFC, IDI2, ATXN3, ITIH3, RTP4, LRP10, S100A16, RAB31, LRP11, MAN1A2, CPOX, MTHFS, IGF2R, GSS, FAS, VIM, KLB, PLCG1, CCL28, ESAM, INHBC, CACYBP, SUB1, DUSP13B, PNKP, HYAL1, RNASET2, RAB1A, CRP, CPZ, HSPG2, COL9A1, ANXA11, SH3GLB2, MTHFD2, CA10, SUMO3, CCL11, PRSS8, CTRB2, TIRAP, DDX19B, NTN1, AP1G2, F11, CNTN5, DMKN, CR1, DCTD, IL17B, FIS1, DKK1, CYB5D2, COL11A2, CCL19, TRDMT1, ALDOB, HPGDS, IL9, SPHK1, GHR, BTNL9, BDH2, FCN3, GDI2, NTM, HBQ1, DDT, GAS6, ALPG, GPX7, SEMA4D, UBE2F, NPPA, CSGALNACT2, IGFALS, SIRPB1, LANCL1, C1R, ROBO1, BLVRB, CST7, BET1L, CHST9, BRD2, CTSE, C2, BPHL, MFAP4, RFESD, PLCG2, DNAJC10, UBASH3B, FCN1, B4GALT7, IGSF8, RBP1, BOC, PLAT, ENTPD6, AKR1A1, STARD5, GZMK, CYB5A, PILRA, CHMP2B, TPP1, MFNG, GBP1, CCL3, CXCL16, FAIM, TEC, TP53I3, INPP5B, CST5, OLA1, TFF3, FGFR3, NME2, CCL25, CD55, EIF1AD, ACBD7, IL6ST, NDST1, SPART, IL17RA, HP, DTD2, PLXNA4, TF, PSAPL1, CRYZ, FCRL1, EVL, NHEJ1, C1orf56, CHST4, CFI, CST4, DECR1, SPOCK2, ART3, AIF1L, AKR7A2, GFRA1, GUSB, FABP2, DDX19A, ACADVL, LRP12, MMAB, IER3, LDHB, IGFBP1, CFB, MSMB, GSR, PCSK7, ARRB1, IL1RN, PDLIM1, RHOC, TNFAIP6, APP, TPM4, SPINK2, PPIH, MASP1, ENG, IVD, PRPSAP2, PREP, SERPIND1, CST6, APCS, CA13, RPN1, HHIP, FGG, ACVRL1, NPW, GSTZ1, REG1B, CD8A, HRG, AMIGO2, COL3A1, ANGPTL1, OLFML3, REN, APOL1, S100A7, MANBA, LCT, REG3G, SH3BP2, HEXIM2, SPATA20, HAPLN4, ALDH3B1, EGFLAM, BCHE, LEFTY2, C3, DCTPP1, F5, NUDT2, COMP, RRM1, EMILIN3, IDO1, TNFAIP3, APOL3, ADA2, SERPINE2, SFTA2, IGFBP6, PRXL2A, NT5M, DSG2, VTA1, CA8, SFRP4, AKR1B1, NTNG1, PTN, CA12, CFHR2, MCF2L, EPHA1, NRXN3, EPHB6, CACNA2D3, CD200R1, CROT, PF4, GREM1, ADH4, TG, RSPO3, MDK, HAPLN1, ITIH4, FETUB, KL, IL20RA, TEPSIN, SCO2, SHMT1, NOG, COL18A1, IL1R1, ASPH, NT5C3A, SYT11, SHH, APOA5, RBP5, FGR, LHB, SECTM1, CD48, TAX1BP3, GLRX, BRSK2, OXT, PELO, PCBD2, SIAE, HPCAL1, LEAP2, JAG1, DSC2, AKR1C4, CNP, PTEN, LRIG3, BMP7, COLGALT1, PRKCB, ACP6, ARB2A, CNPY3, PLTP, RETN, EPHA4, PEAR1, TXNDC12, HADH, CFL2, VNN2, RIDA, MANF, LTA, TNR, LOXL3, SIGLEC1, OLFM2, FKBP4, CBLIF, FCRLB, RBM17, MMP7, CHIT1, AGER, GZMA, CEACAM8, ESD, TREM2, DEFB1, TNFRSF11B, A4GNT, TAGLN2, CD300A, ACYP2, THBS2, APOE, SERPINB1, SIGLEC14, ARSA, FAM171A1, PTPN9, PMEL, PLXNC1, HAGH, GAS1, RNASE2, SEMA5A, ADAMTS5, SMOC1, PLOD2, A1BG, HS6ST3, MX1, KLRB1, GPNMB, GFRA2, CCM2, RAB6B, FLRT2, SIRPA, CNTN1, PLEKHA7, CD300C, YEATS4, PLEKHA1, PPIL1, UNC5D, RIPK2, DNAJC30, NID2, PLA2G2A, MATN4, THBS3, GP1BA, SERPINF2, CCL5, PSME1, PLOD3, C8G, DUSP28, RPE, B3GNT2, HSPA1L, TINAGL1, CD5L, TREML2, ADGRG1, CST3, GUK1, FSTL1, RNASE3, SERPINA11, FAP, PKLR, GGH, NPNT, C1QL1, FCGR2A, FAM3D, C1orf198, SPARCL1, PTGR3, KIRREL2, MFAP2, SEMA3G, CSK, APOA4, ACBD6, TRIO, CRABP2, ADAMTSL2, STC1, ESS2, CASP3, TALDO1, ACP1, STAT6, CHL1, PECR, GPC1, MICA, HSP90B1, KLK7, NPTX1, GNMT, MET, ARL4D, SFRP1, TREM1, PMM1, SELENOM, GC, SAA4, PRTN3, MMP19, SERPING1, GXYLT1, CA11, CD244, IGFBP5, CMBL, CDH17, KREMEN1, BPNT1, ADH5, OMG, ACY1, IRAG1, NT5DC3, TBCE, CMPK1, AMY1A, FAH, GSTP1, ITIH5, PSMB4, ECM1, S100A14, PGLS, DOC2B, RNPEP, TAPBPL, PPP1R14A, ACOT13, EBI3, SPINK5, CXCL8, AK1, HEXIM1, VARS1, ANGPT1, KLK11, RAP1GDS1, BTN3A1, AS3MT, REG1A, CHGA, AKR1C3, CHRDL2, CCT5, GSTM3, FHIT, C7, PDCD5, NMT1, VPS26A, FRZB, LINGO1, BPIFA2, PHPT1, C1QTNF3, MMP1, PCNP, CFD, CASS4, CPQ, DHX58, CLSTN1, CD248, PIP, WFIKKN1, PATE4, NCR1, INHBA, PSG7, CDCP1, CTSS, NID1, FCRL4, SPOCK3, PRCP, ACAP2, CDKN2D, GLIPR2, GLCE, ADSS1, OLFM1, ARSB, LY9, SDF2L1, MAP1LC3A, S100A4, ANXA7, SNAP29, ALDH2, MINPP1, FGF2, ISOC1, CD4, KLK10, PRSS27, VWF, BTN3A3, HLA-DQA2, OAF, TRIL, PLXNA1, ARF4, RBP7, FOLH1, ASRGL1, MICB, DEFB4A, GPN1, MGP, ETFA, WWOX, MAN2B2, ICAM4, WFDC1, NME4, GNLY, IL27RA, HGFAC, NCR3, BID, ADH6, ACAN, CTSO, DNPH1, NELL1, ATOX1, AOC2, CD14, MMP12, RCN1, PIGR, DEFB104A, MMP13, NUDT9, DEFA5, FCER2, SNUPN, PTGFRN, GSN, SLITRK5, PXDN, CST1, FCGR3B, CES1, ADAM22, ITGA2, ABO, NQO2, MMP8, FH, INSL5, CD274, STIM1, MANEA, PCOLCE, DYNLL2, FJX1, FAHD1, PTHLH, LRPAP1, HDHD2, POFUT3, HS3ST3B1, HSPA1B, CSNK2B, HTN3, TMEM132A, SRI, ROR2, TPST1, NUCB1, PYY, IL11RA, DNAJC27, SAA1, PROS1, KDR, DDOST, APOBEC3G, NPTX2, CCDC126, LEPR, PTPRU, MDGA2, EPB41, MAPRE2, TIMP3, VAT1, MGAT1, NUDT5, NTRK2, GSTA1, PROK2, GP6, CEL, CD72, PLA2R1, SFTPD, CBLN4, CD109, CXCL5, CD177, CDKN1B, RARRES1, BST1, LAG3, B3GALT6, BPGM, DKKL1, FBP2, ECHS1, LRRC4C, MCL1, CPLX2, GLB1, HGF, NDE1, CAPG, SLITRK1, POGLUT1, CLSTN2, VASN, PCBD1, FBLN1, FUT5, NUDCD3, MPST, SMAP1, PKP2, ARPC1B, STAMBP, KLK13, SPP1, SERPINA4, CLMP, SELE, EIF2B1, NAP1L4, EPHA5, CSF2RB, OBP2B, CLEC4G, ALB, CCL23, CDNF, TNFAIP8, DARS1, CA3, PSG3, DLK1, HDHD3, ANKRD27, COL6A3, MLN, FN1, SCT, ENPP2, NPTXR, AASDHPPT, PTPRS, LYPLAL1, INHBB, TFPI, BPNT2, CNN1, FOXO3, DNAJC17, MAPRE1, GREM2, CADM1, CTSV, PRPSAP1, LRRTM2, ERLEC1, NUDT1, IRF3, ARHGEF25, SGK3, DARS2, BCAN, MAPK8, ACAA1, DLL1, CPNE1, MIA, C1QTNF9, FSTL4, GSTM4, THBS1, ADH1B, IL22, ABLIM3, SELL, DTYMK, SELP, ZYX, HNRNPAB, POMGNT2, KIR2DL3, LILRA5, SPINK1, LGALS9, PDCD6IP, CNDP1, CTSZ, SERPINA9, BTC, ATF6, CRISP2, IL1R2, NRP1, DNAJB14, MAP2K1, IFI16, LIPN, GZMB, ELMO1, TNFSF13B, PFKM, DNAJA4, ST3GAL6, PLD3, ALDH3A1, GRN, KPNA2, TBCB, UCMA, IDUA, NETO1, SPON1, ADH1C, LILRB2, ALKBH3, PSME2, ST8SIA6, TNFSF15, FLRT3, ADGRF5, CTSB, PNLIP, SIGLEC6, BIN1, APOM, ACAT2, RNASE6, MARK3, MYOC, APOF, SERPINB5, RBP4, TIMP2, C9, QPCTL, LSAMP, ATP1B2, IGSF3, POSTN, REG3A, WBP2, IL5RA, LAMC2, PDGFRL, RAB21, RGS18, TMEM132B, AOC1, SORCS1, KIT, PRDX6, ANXA5, PRSS1, COL10A1, TMEM106B, PCSK2, IL7R, ANXA1, LECT2, GPC6, ADAMTSL1, CD58, GABARAPL2, PGM1, FGFBP3, CALCB, NOTCH1, TMEM190, PARP1, CRYBB1, ZFAND1, IFNAR1, AGRN, NAAA, TLL1, CD46, CCL14, RELT, PKM, PPID, ERAP1, SEMA4A, NMRK1, PI3, PDHX, DKK3, NIT2, SERPINC1, MAPK12, NAPG, CCL27, NEU1, GLUL, ERO1B, XRCC4, CALB2, ENPP6, SPINT1, IL17RD, ADAMTS13, ACAT1, CNTN2, SDF2, EFEMP1, PEX14, CPXM1, IGFBP7, PCDH9, AP2A2, APLP2, BPIFB1, TIE1, MXRA8, STX7, AMY2A, CCL22, SELPLG, LGALSL, ADGRE5, DSCAM, IFIT3, DNAJB9, IL22RA2, PDGFRB, HAVCR1, IBSP, RMDN1, SLIT2, LRRTM4, CD160, APOB, ADK, EVA1C, CINP, PTPRJ, TNFSF8, SCUBE1, CST2, CXCL1, F10, ANGPTL3, DNAJB11, PDE5A, INSR, MZB1, H6PD, ITIH1, SCG3, TNFRSF1A, MRC1, FGL2, SOD3, SCGB3A1, TWSG1, METTL24, COLEC11, PDK1, PDIA5, ADPRS, MDGA1, PSG9, CD200, TSTD1, AGFG1, SDSL, SPARC, SAR1A, CRISPLD2, CRNN, LY6G6D, HEXB, RSPO1, HPSE, FOLR3, MFGE8, CRIPTO, DTX3L, SULT1A3, PPIE, HINT1, CXCL6, PENK, POFUT1, C1S, GNPDA1, SERPINB8, IGLL1, NQO1, FER, TNC, FSTL5, IFNGR1, GP5, EGF, CP, RRM2B, LYVE1, TNFRSF19, NAGK, HMOX1, NECTIN4, CETN3, CDHR5, HGD, NRCAM, RAB22A, SCARF2, WARS1, PDGFRA, MCEMP1, CCL18, TLR3, SERPINH1, PEBP1, SEZ6L, CILP2, YWHAB, GNS, FCRL6, ADGRE2, ACADSB, CPB2, HBZ, HSF1, PLA2G12B, MANSC4, PPIC, GPT, CALCOCO2, NANS, ALDOC, MESD, PAWR, ASIP, RGMA, PARK7, CHKB, SHBG, NEGR1, CPM, TFPI2, UPP1, PSAT1, HEBP1, UBE2C, DEF6, MST1, GAPDH, NTRK3, GATM, FGL1, RPS6KA1, THYN1, SCARF1, LPO, ATF6B, ARL3, HS6ST1, CRH, LILRA6, MYOM2, LRP8, PDCD1LG2, PDXK, MPO, COLEC10, BCAT2, PLAUR, CNTFR, FAM151A, CHMP3, SCIN, PGP, CCS, TXNL4B, FAM3B, FTCD, FABP4, CKMT2, KRT1, PRKCSH, WFDC5, IGFBP2, SERPINF1, APOA1, CAPN2, C1QC, SPINT3, COL28A1, CA1, LCN2, DAPP1, CEMIP2, HK2, NOTUM, ITIH2, ESM1, LGR4, MATN3, NT5C3B, TEK, SLAMF7, B3GLCT, MYORG, IGFLR1, IL33R, IRAK4, OPCML, PSG4, GLRX2, TNFSF14, GMDS, PPA2, RNASE4, ADAM9, ADH1A, KYAT3, SDCBP2, NFKB1, TCEA2, IL36R, JUND, SPINK6, RNASE1, IL18R1, DLK2, CBR1, KPNA6, CAT, SERPINA1, SPINK4, CHST11, CBR3, PARVA, CDH5, NPPB, PGD, DBI, MTRF1L, NRBP1, TNFRSF1B, AIF1, MAP2K3, NDRG3, TCL1A, HDGF, COCH, PF4V1, CD36, GCLM, IL18RAP, MMP2, PSMB1, NMB, PRDX1, GRAMD1C, BPI, APOH, PSMD9, SIGLEC7, IL12RB1, PLXNB2, APMAP, ACP5, MTHFD1, MAP3K3, ST3GAL1, ULK3, LIMA1, UNC5B, ART4, CRTAM, CHI3L1, ERAP2, VWC2, P4HB, PAK4, GCA, SH3BGRL2, MYBPC1, CYB5R2, DECR2, GPC5, C5, EHBP1, PLXND1, IFNLR1, GBP2, PTK7, CLEC12A, IGDCC4, FTL, EFNA5, NEK7, LARGE1, CCL21, ANGPTL4, CLEC11A, TIMD4, KIR2DL4, OGN, SERPINB4, CD68, DNAJB12, IDH1, PDGFA, SERPINA12, FASN, TTL, SIGLEC12, DPT, CLN5, ACADM, ST13, C1RL, HTRA1, RECQL, ALOX15B, POR, TGFBI, TCN1, VTN, MAPKAPK2, MAN1C1, LGALS3, CA6, COL1A1, PLEK, ANG, IRF2, PIANP, METAP1, ECH1, KRT20, GOLM2, OSMR, ENO2, VEGFA, HOMER2, H1-10, LILRB5, CCDC80, SARS2, GSTM1, SEMA7A, FMOD, CCL7, PCSK9, TAFA5, CX3CL1, ENPEP, SPINK7, CCL8, PPP1R1A, KNG1, NNMT, SEPTIN11, STX8, FCMR, CFH, PPT1, FGFBP1, IL10RB, KYNU, F2, LAP3, FCN2, COL15A1, SEMA6B, GDF15, SCUBE3, CREG1, UGT1A1, XPNPEP1, CRHBP, MUC16, SHANK3, SCARA5, PCYOX1, CRYGD, KIAA1549L, LCN1, AFM, NRP2, PDLIM4, ICAM1, CLPS, DCXR, PCOLCE2, PGM2, SIRPG, CHST15, CCL16, NECTIN2, BCAM, CTSD, PRSS22, PDE4A, CPN2, GMPR2, SRGN, NAXE, CD59, BMPER, LUM, DTD1, NCAM1, TLE5, CDON, TNXB, THG1L, ASGR1, CD7, UAP1, ERBB3, CRELD1, ASF1A, DBNL, LDHC, RSPO4, GIP, SBDS, FCGR3A, GUCA2B, LILRA4, KCNAB2, TPST2, VWA2, NMRAL1, LCP1, SLITRK3, HBEGF, SERPINA3, PAICS, COMT, ECI2, CHI3L2, PPP2R5A, NMT2, VOPP1, RAD23B, CCL15, PGLYRP1, SH3BGRL3, ISG15, XCL2, BTNL8, PRSS57, QSOX2, SNX8, LZIC, ELANE, SMAD1, CD86, FAM177A1, POGLUT3, GPCPD1, RET, LRRC32, TGM3, GPD1, CPB1, LILRA2, ADIPOQ, TSSC4, LACRT, SMOC2, OVCA2, IFNL3, DNAJB1, CKMT1A, SFTPB, POLM, ANGPT2, AKR7A3, ITPKA, GOLM1, WFIKKN2, IL15RA, ACE, IL16, HMBS, BCL10, SEPSECS, CFHR1, PROC, CNTN4, SAT2, LGMN, GLRX3, MPPED2, SCGN, HIBCH, MGAT4C, CRADD, PLAU, UBE2N, USP8, CCL17, FABP1, LGR5, IL12B, SEMA4C, GALP, CFHR5, TGM2, SERPINA5, MXRA7, SULT2A1, ROR1, VSIR, CRAT, NCF1, ARG1, RTN4R, CELA2A, AMBP, CHAD, TNFRSF17, EPHB4, THBS4, S100A2, GM2A, BMP1, LDLRAP1, MPG, PTGR1, IL2RA, POLI, SPHK2, F13B, CRTAC1, UGDH, NPL, LTF, USP15, FLII, SWAP70, UROS, TMEFF1, KLK3, ADM2, EPO, S100A12, AGRP, IGLON5, CTSH, MGAT2, UBLCP1, CLEC3B, PAM, OMD, ARSK, MSMP, ITPA, CCN4, RAD51D, CPA4, LYPD3, ST6GALNAC6, NFASC, CLEC1B, RIGI, MRC2, THSD1, AP4M1, MTHFSD, AGT, PKDCC, GALNT16, TMEM132D, UXS1, CTRB1, ENPP7, EPHB2, ATRN, COLEC12, CHRD, MMP9, FAM20B, SRA1, PNLIPRP1, CCN3, FBLN5, CCN5, ASL, KLKB1, ARHGAP25, NT5C2, PPA1, LAYN, APOC1, MBL2, BDNF, EDIL3, ANXA2, WFDC2, TNFRSF21, EGLN1, SLPI, GLTPD2, BTD, PSG5, ARFIP1, XXYLT1, PMM2, NT5E, TES, TFF1, SNCA, UNC5C, NCAM2, GNPTG, GKN2, ROBO2, FBP1, GMPR, PSMB9, SORD, PIP4K2A, QPCT, ANXA4, EFNA3, CSRP1, FKBP7, GGPS1, IL6R, KLC1, ISLR2, COL6A2, VWA1, CLEC4C, CHGB, FGFR1, HSPB1, GCKR, DAPK2, NSFL1C, CAMK2D, MIF, DUT, C1QTNF5, OLR1, GNPNAT1, ARHGAP45, GRAP, TESC, LGALS4, STAT3, VAV1, PTGDS, EPHB1, PGLYRP2, MAPK9, GFRAL, ENO3, CD33, RGMB, REXO2, EPHA2, FLT4, DNAJB6, FAM20A, B4GALT1, MAGI2, TIMP4, ACSF2, CBLN1, GNRH2, RFK, CCDC50, ASPN, ANTXR1, SEMA6A, B3GNT8, SERPINE1, PYGL, CR2, APOC3, ICAM5, G3BP1, SMPDL3A, HABP4, B4GALT2, GALNT13, IDI1, LGALS2, LY75, PDGFD, IGFBP4, UGT1A6, CNRIP1, SF3B4, MVD, CHST12, KRT5, IHH, KLK14, TNFSF12, GLIPR1, EPHA10, FUT8, NTN4, TMEM106A, SERPINA10, PLA2G7, CLIC5, QDPR, CYTL1, MATN2, MUSK, IL1RAP, FOLR2, ALDH6A1, PRG3, CAMP, TLR2, RTN4IP1, UBXN2B, PSAP, ENDOU, MDH1, IGF1R, MCEE, CBL, LTBP4, ALCAM, DPY30, ITLN1, GLO1, SAA2, LRP4, ECI1, CFHR4, SNX1, TPSAB1, SLITRK6, TGM4, FUT3, PMVK, UROD, MMP10, ALDH1A1, IL2RB, PNLIPRP2, DPP7, FGF23, ICOSLG, DPEP1, MAPK3, NAGPA, TYRO3, GFUS, WIF1, GRHPR, S100A6, ABHD10, PPCS, ASAH2, SYK, CLINT1, CYRIB, KLK8, TFF2, CRLF1, REG4, AHSG, TPI1

Column: Table_1.XLSX-Supplementary_Table_5-Unnamed_3
Genes (1731): BCAT2, JUND, PSME2, BPIFA2, LGALS4, NUDT9, EGFLAM, SPINK2, GALNT13, LILRA4, PDGFRA, TNFAIP6, PSAPL1, FSTL1, AKR1A1, CNTN1, TXNDC5, MATN4, RSPO3, APP, PRSS2, MXRA7, PLEKHA1, USP15, SERPING1, DLL1, PPIL1, TCN2, NAGPA, PCNP, GZMA, FGFR1, PIP4K2A, GAA, GLIPR2, IL16, PLEK, BOLA3, SERPINA4, CCN4, CPB2, HEXIM1, CD160, OLFML3, SPARC, KIRREL2, NMT1, ADM2, APOB, IGF1R, GZMM, LAP3, DSCAM, SNCA, PARK7, MYOM2, ATP1B2, PPIC, LYZ, IGLL1, GZMK, DTX3L, INHBB, ADH7, HS3ST3B1, PRPSAP1, AS3MT, PPA2, HABP4, CDKN2D, CAMP, SLAMF7, IL12B, CAPN2, IFNLR1, LGALS2, TNFAIP8, REG1B, TMEM190, TXNDC12, SERPINB5, PDLIM4, OLA1, PRKCB, NPPA, GSR, DECR1, CPXM1, ST13, MMP1, ALKBH3, HEXIM2, CSRP1, GCKR, RTN4R, ARSK, ENPP7, SERPINA12, SERPINA5, THG1L, UBE2F, AGRP, GNPTG, PAWR, EPHB2, CA6, CD209, WIF1, APOC3, PDIA5, IGFLR1, GPX7, DYNLL2, NPTX2, MTHFD1, GFER, CR1, DTD2, ABLIM3, MRC2, ADAMTSL1, PGD, SLITRK3, ADAMTS13, GLIPR1, IFI16, S100A9, SCGN, LIPN, ANTXR1, MET, DOC2B, LIMA1, OLFM1, NME2, ABHD10, SERPINF2, B3GNT2, IL17RD, RET, CTRB2, CST6, ICAM4, STIM1, RNPEP, SMPDL3A, POR, PRSS3, PCSK7, CRTAM, TSG101, ROBO2, AKR1C3, HDHD3, SPON1, CTSZ, AGRN, TLR3, BTN3A1, CXCL6, KDR, HTRA1, AOC2, RFESD, MSMB, MMAB, BTD, SLITRK6, PPT1, SIRPB1, FCGR2A, EPHA10, SERPINC1, RBM17, UBE2N, SPINK4, CRNN, PLOD3, STX8, ACADVL, APOM, OLFM2, IL18R1, NUDT5, CNTNAP2, PSG3, ATOX1, TRDMT1, CNTN4, IL33R, MYORG, LY75, KLK13, KLK12, GFRAL, LGR5, PSMD9, POGLUT3, NUDT1, HEXB, DNAJB9, ADK, LILRA6, SELL, GGH, ITGA2, AKR7A3, PRTN3, SEMA6B, APOC1, CPA4, CALCOCO2, NTM, ESM1, FKBP2, SEMA4C, GATM, SFRP1, KLRB1, CSGALNACT2, HSPA1A, AKR7A2, SCUBE1, CYRIB, FAHD1, FAH, SLITRK1, HTATIP2, CD8A, CTSS, GLRX3, EPHB6, FBLN5, REG3A, GBP2, BCAM, MGAT1, PPP1R14A, KL, CINP, FJX1, CD7, CST3, EGF, SELENOM, FLRT3, NAPG, GP6, ST3GAL6, CD248, CNPY3, SCIN, ROR1, PSG9, ISG15, PLAU, FHIT, GMPR2, IL6R, CNTN2, FGFBP3, CST5, ASL, PFKM, ASRGL1, C1orf198, CXCL8, AK1, CLEC4C, SEZ6L, ANXA7, CD5L, MAP2K1, ITIH3, TNXB, RECQL, ALDOB, DECR2, FGG, LOXL3, ERLEC1, IFNAR1, GRN, MAPK9, GUCA2B, ELMO1, CBR3, CMBL, SH3BP2, KRT5, HSPG2, TIMP4, SPINT3, GP1BA, GGPS1, PKM, NRCAM, SCT, CX3CL1, TAPBPL, ECM1, FAM177A1, GFRA1, SULT1A3, C6, FCN2, KPNA2, FCER2, ADIPOQ, OXT, CA8, PLD3, NMB, ADH5, XRCC4, RSPO4, HINT1, TEK, TFF3, SMOC1, NOTCH1, LAMC2, DEFA5, TPSAB1, PEAR1, BLVRB, EHBP1, GOLM1, PRSS1, ACAN, MXRA8, LY9, NADK, PTN, DARS1, GREM1, AGER, CPZ, TRIL, SMAD1, ITIH1, FGL2, CST2, ENDOU, CD86, FRZB, IDI2, POLI, SUB1, CD300A, IGF2R, WFIKKN1, CREG1, XPNPEP1, KLB, DEFB104A, RARRES2, FUT8, MTHFSD, HSF1, PAM, BST1, PKDCC, F13B, ZYX, IL15RA, UBASH3B, MATN2, GLO1, NPNT, DTD1, ADH1A, DUSP28, TNFSF15, PIK3CG, CETN3, MIF, TNC, CCNH, FMOD, DNPH1, TAC1, PRDX1, ACYP2, KLK14, THSD1, CCT5, NPL, DKKL1, UGDH, LAYN, REN, RPE, CCN3, MAN1C1, IL36R, ANGPTL4, G3BP1, IL5RA, NPTXR, DBNL, GBP1, SVEP1, PLCG1, PLAUR, NAP1L4, ITIH5, ENPP6, NT5C, SCARF1, CSF2RB, GPNMB, TES, FAM171A1, TIMD4, VAV1, SERPINE2, BCHE, MANBA, FSTL5, NANS, NPW, REG1A, TNFRSF17, PDGFRB, GALP, PLG, SERPINA10, LGALS3BP, PPCS, SF3B4, RAB31, EMILIN3, CTSB, UPP1, PARP1, XCL2, CHST9, GALNT16, APOL3, WFDC1, LTBP4, S100A4, CLSTN1, GRAMD1C, IDH1, YWHAB, KLK11, MFGE8, H6PD, TGM4, CCL23, PDLIM1, TFF1, VARS1, BPIFB1, ARFIP1, PPA1, ACAA1, GPCPD1, SERPINB13, LZIC, CAPG, ANG, B4GALT7, SERPINB1, CFL2, QPCT, FIS1, HSPB1, C7, CDHR5, STC1, ALDH1A1, IFIT3, MUSK, NQO1, CES1, FCRL1, TSSC4, CD58, DNAJC27, AP1G2, SAT2, SEPSECS, UROD, TIMP3, KRT20, LAG3, DNAJB1, GAPDH, DCLK1, NT5M, GM2A, NT5E, CD4, TNFSF8, ENG, FCGR2B, ADH1C, CD109, WFDC2, ANXA5, CHL1, RMDN1, EPO, NNMT, PDCD6IP, DCTD, NID1, MANEA, NUDT12, NUCB1, KRT1, PPID, APCS, TBCB, TESC, DLK1, SPART, FTCD, NECTIN2, MAP2K3, FGFR3, RPIA, CHI3L2, RGMB, HGD, PCOLCE2, LEAP2, TYRO3, TMEM106B, ADH1B, CLEC11A, KLK8, MDGA2, ANGPTL1, CHMP2B, ADI1, OBP2B, GCLM, IL17B, WARS1, CRABP2, NRP1, MGAT2, NCAM2, KNG1, ISLR2, RNASE4, PLXNA4, CASS4, TREM1, BTNL8, PLOD2, RHOC, MAPRE1, APOA5, TREM2, CFD, IL1R1, UGT1A6, PGLYRP1, ANGPTL3, APOA4, TNFRSF1B, ICOSLG, WBP2, TXNL4B, PTK7, CST7, IFNL3, MCEE, MTHFS, CILP2, PDGFA, KIR2DL3, QSOX2, SPOCK3, NCAN, IL22RA2, NCR3, SMOC2, ACBD6, METTL24, CDH5, STX7, TNFAIP3, SERPINA1, GP5, RAB22A, EPHA1, HBZ, ENTPD6, NDST1, CLMP, LGALS9, CD68, FLII, LTA, A1BG, ACVRL1, ANXA1, BPI, LRP11, IGFBP7, TNFSF12, ERBB3, SPINK6, NEK7, KREMEN1, GSTP1, CRIPTO, CAT, ALOX15B, NTN4, ACE, BPNT2, GDF15, RAB1A, IGLON5, ARG1, CADM1, RFK, ALDOC, PRSS27, ERAP2, LILRB2, S100A14, PTGFRN, MMP9, ADAM23, CRISP2, SERPINA11, TMEFF1, POFUT1, TTL, FCRL4, PGM2, GPC5, MICB, FUT3, CCL5, PNLIP, PLA2R1, FH, CCL8, NSFL1C, ANGPT1, PSAP, SHANK3, VIM, CYB5R2, IL18RAP, LYVE1, DDT, ALDH2, PRSS8, HGFAC, SIGLEC5, ARHGAP25, TLL1, OSMR, PSG7, SIGLEC1, CNN1, EIF2B1, PSMB9, COLGALT1, SLITRK5, PRXL2A, INSR, ACP1, FCRLB, LYPD3, CCDC50, RIPK2, MSMP, SECTM1, TGFBI, NMRAL1, GSTZ1, GLRX2, PLTP, PDE4A, CROT, INSL5, UBXN2B, AKR1D1, PEX14, HP, PLEKHA7, MAP3K3, CFHR4, ADAMTSL2, GRAP, PCOLCE, CPNE1, RAD23B, LDLRAP1, GLRX, HS6ST3, AMY2B, TG, CKMT2, TIMP2, IER3, GPD1, ENO3, SDSL, SIGLEC6, RAP1GDS1, SNAP29, CMPK1, IGDCC4, HAPLN4, MPG, NEGR1, CD48, NID2, ST8SIA6, AIF1, LSAMP, INHBA, LILRB5, EVA1C, CCM2, CPB1, CCN5, IL7R, XXYLT1, LPO, DAPK2, SBDS, TIE1, ZFAND1, BDH2, CD59, LGALS3, SPHK2, MVD, C3, SEMA4D, ITPA, CD300C, APOL1, DPY30, SEPTIN11, NRBP1, ST3GAL1, GAS1, VEGFA, GABARAPL2, TEC, CPN2, C8G, VWF, MAPRE2, MAN1A2, PXDN, FABP4, COL1A1, ACY1, CDNF, DPT, MCEMP1, PAK4, GZMB, NOTUM, HSPA13, UBLCP1, HBEGF, NCR1, PI3, C2, LRPAP1, PTPRJ, MAPK12, VSIR, ACAT2, TNFRSF11B, CCL11, TP53I3, ASPH, GPT, GPC1, NMT2, FCGR3A, ACP6, C1QL1, SGK3, ADSS1, POMGNT2, CHI3L1, CASP3, BOLA1, PLA2G12B, HS6ST1, RNASE3, REG3G, PDCD5, SFTPD, FOLR2, NT5C2, CDH17, ENPP2, PRPSAP2, SPOCK2, SLAMF6, UNC5C, CLEC3B, BCL10, HDGFL3, NLGN1, CLIC5, MGP, GLUL, ARPC1B, MAGI2, NT5DC3, IL6ST, PNLIPRP1, GLCE, NAGK, USP8, MAP1LC3A, HAGH, PKP2, LRP12, HK2, ESS2, AGFG1, MUC16, BTN3A3, ADPRS, EVL, ARB2A, DPEP1, APMAP, KIR2DL4, F7, MFNG, EFNA5, IL9, SARS2, SLPI, BIN1, AMY2A, ANXA11, PLXND1, ENPEP, BPNT1, DKK1, CD177, RIDA, EPB41, BPHL, EDAR, SH3BGRL3, KCNAB2, PROS1, SYK, COMP, ALAD, HPGDS, LBP, UST, PIGR, FKBP4, SIGLEC12, HAVCR1, ECH1, CAMK2D, ECHS1, LCT, ZG16B, SPATA20, SNX8, CR2, CBLIF, ARF4, CD55, FAM3B, LRRTM2, F11, TPM4, ROR2, PGLYRP2, CD46, KYAT3, GRAP2, ACADM, ERAP1, APOA1, UCMA, TPSB2, OVCA2, FSTL3, PNKP, KLKB1, S100A7, FOXO3, RBP4, RALB, RARRES1, ATF6B, GOLM2, DNAJA4, FSTL4, CD200R1, IGFALS, SCARA5, IL27RA, HSP90B1, ACP5, DTYMK, GMDS, FGL1, RAB6B, COL9A1, SPHK1, SH3BGRL2, NTF3, OMD, DNAJB14, RNASE6, P4HB, B4GALT1, AHSG, COLEC11, VWA1, CRYZ, GNS, PSMB1, FAM151A, ADAMTS5, IRAK4, TFPI2, APOE, PRDX6, SAR1A, TMEM132A, BMP7, MMP10, PSG5, S100A12, VWA2, APRT, CCL17, PILRA, ALB, HMGCS2, NAGLU, F5, NQO2, GPN1, PTPN7, S100A16, EIF1AD, B3GNT8, SULT2A1, UROS, ADGRE2, CSK, CCL3, GRHPR, CPLX2, OAF, DNAJC30, FBP2, ARL4D, PPIH, SIRPA, MASP1, CLEC1B, DHX58, IRF2, JAG1, VOPP1, MTHFD2, MST1, SCARF2, AKR1B1, MAPK13, MFAP2, CCL18, SMAP1, SEMA3G, FCRL3, DEFB1, PLXNB2, CHST15, RAD51D, SDF2, TALDO1, ASAH2, ITPKA, PTGR1, PROK2, B4GALT6, IL1RAP, C4BPA, MPO, COMT, PRSS57, MDGA1, CPM, TEPSIN, GFUS, CXCL11, PHPT1, CSNK2B, AMBP, COLEC10, CSF1R, IL10RB, FAS, MMP2, PGLYRP3, RSPO1, S100A6, IDI1, LRIG1, PDGFD, PMM2, SIGLEC9, GLB1, GSS, SOD3, AP2A2, KIT, LDHC, CHIT1, SRGN, CFHR1, AZGP1, AKR1C4, ARSA, SUMO3, SWAP70, CD36, STAMBP, IL11RA, DCTPP1, IL17RA, APOH, CHMP3, SMPD1, SAA4, HOMER2, DDX19A, TAFA5, TPI1, TGM2, IL1R2, THBS1, RPS6KA1, B3GAT3, NEO1, ADAM22, PGP, MYBPC1, PCSK1, MINPP1, IGSF8, CHGA, PCSK2, BPGM, NBL1, NTRK3, LGALSL, LRP4, PRKCSH, B4GALT2, CP, NIT2, PRSS22, PARVA, COL3A1, BCAN, GNRH2, TPST2, PIANP, ASIP, ANXA2, TPST1, SPON2, AMY1A, TNR, MMP12, QDPR, ATRN, F2, MIA, SELPLG, CCL19, DNAJC10, CFHR2, NTN1, LEPR, CALB2, SHH, DNAJB11, ENTPD5, IVD, FAM3D, TRIO, CST1, GAS6, PLXNA1, IL20RA, FGFBP1, PCYOX1, LRIG3, ICAM5, KYNU, CELA2A, LRP10, MMP13, PRG3, GSTT2B, COL6A3, CHAD, TGFBR3, PIP, HHIP, SRL, HNRNPAB, RGMA, TNFRSF21, CRADD, MICA, NFASC, SFTA2, IDO1, KLC1, PRKCA, CA11, INPP5B, COL6A1, ACAP2, MRC1, ACSF2, SDF2L1, PDXK, SORCS1, CXCL12, IRF3, CA3, NRXN3, LILRB1, MAPK8, IL2RB, TWSG1, IHH, C1R, ESAM, ASF1A, PSME1, SPINK5, ELANE, CRYBB1, CBLN4, GUK1, TINAGL1, RIGI, CNP, CHRD, ENO2, ENPP5, OPCML, B3GLCT, LRRC15, MGAT4C, RBP7, CTRB1, TGM3, HEBP1, SHBG, ARHGAP45, PCBD1, LRRTM4, MCL1, EGLN1, TAPBP, TIRAP, CHGB, ART4, CRLF1, FKBP7, BOC, FAP, C9, FBLN1, FABP1, IDUA, GLTPD2, NME4, HADH, POSTN, CLEC12A, FER, CFI, ECI1, NMRK1, DMKN, PDCD6, C1RL, SAA2, SCGB3A1, NT5C3B, SERPINF1, TMEM132D, VWC2, ANGPT2, LCN2, UAP1, PTPRU, IGFBP6, REXO2, GIP, HGF, CD244, PDGFRL, NCF1, METAP1, WFIKKN2, LEFTY2, CNRIP1, ADAM9, PELO, RRM2B, SYT11, DAPP1, CD33, MX1, MFAP4, ANKRD27, EBI3, SERPINA3, CCL16, CFB, CCL25, FCMR, TMEM132B, LYPLAL1, ICAM1, HYAL1, C1orf56, CFHR5, AFM, RNASET2, CHKB, MGAT4B, RTP4, THYN1, LGMN, EPHB1, PCBD2, VASN, ANXA4, DLL4, PDHX, DARS2, CD14, PLAAT2, PCSK9, SPINK7, CYTL1, HLA-DQA2, CBL, SFRP4, SDCBP2, NEU1, CHST11, ST6GALNAC6, CCL7, SELE, COLEC12, SAA1, BRD2, HPSE, EFNB2, PLA2G2A, NTRK2, DNAJB6, CCDC80, SEMA7A, CTSV, VNN2, CXCL1, S100A2, IRAG1, GSTO1, ADGRE5, CRHBP, TXNDC15, MARK3, ATXN3, GUSB, PTGDS, CRISPLD2, DLK2, FAM20A, IL22, LRP8, ALPG, SIRPG, CTSF, FBP1, ROBO1, GSTM4, DEFB4A, CRH, DPP7, LUM, A4GALT, RCAN1, LIFR, RGS18, IBSP, EPHA2, SELENOW, BDNF, CXCL5, ACADSB, SERPIND1, GMPR, GNLY, SERPINH1, ITLN1, VIT, ARRB1, REG4, FAM20B, PNLIPRP2, ARL3, TBCE, MDK, EDIL3, MAX, MDH1, MTRF1L, MPPED2, LHB, ADH6, KIAA1549L, EFNA3, FOLR3, TF, TFF2, VTA1, SERPINA9, GPC6, BMPER, BRSK2, ABO, UXS1, CDKN1B, SLIT2, IGFBP5, RRM1, IGFBP1, EFEMP1, CCS, CKMT1A, EPHB4, FGF2, CXCL10, CFH, CLPS, CEACAM8, RETN, NETO1, ITIH2, GSTM1, GXYLT1, ECI2, PMVK, PMM1, NDE1, GNPDA1, ACAT1, LDHB, STAT6, DKK3, IL12RB1, CA10, GREM2, ATF6, TAGLN, FLT4, NCAM1, ETFA, PECR, CTSH, HAPLN1, CBR1, AMIGO2, UNC5B, CD72, NOG, SCG3, PLCG2, C1QTNF5, TSTD1, PLXNC1, DSC2, SORD, PTHLH, SEMA3C, SIGLEC7, RTN4IP1, SPARCL1, HDHD2, CA12, KLK7, BET1L, HBQ1, NELL1, SERPINB4, CCL27, TCEA2, CRTAC1, SNX1, CHST4, HSPA1B, HPCAL1, IGFBP4, STARD5, VAT1, MAPK3, APOF, GKN2, ITIH4, PSG4, NUDCD3, NAXE, NSF, DBI, IGFBP3, STAMBPL1, CPQ, GSTM3, PDE5A, COL15A1, WWOX, PPIE, TAGLN2, PGM1, GFRA2, LECT2, DCXR, COL11A2, PGLS, LMAN2L, MPST, CYB5D2, FETUB, NOTCH3, COL18A1, SHMT1, QPCTL, SPINT2, CCDC126, IL1RN, DSG2, PF4V1, PREP, ESD, TREML2, UGT1A1, NPPB, OMG, CLSTN2, BTNL9, CLINT1, ACOT13, GCA, CLEC4G, CCL22, MMP7, AGT, CD274, DDX19B, LILRA5, COCH, MYOC, LCP1, CRP, MBL2, PYGL, C1QC, CEMIP2, ADH4, PCDH9, NUDT2, H1-10, NHEJ1, FKBP1B, TNFRSF19, FN1, ALDH3A1, CDON, FUT5, PPP2R5A, TCL1A, C5, SPINK1, SCUBE3, SEMA4A, THBS4, TNFSF13B, SFTPB, CNDP1, CDCP1, PPP1R1A, BMP1, BTC, ALCAM, ADGRF5, HRG, CA13, CCL15, HTN3, ISOC1, SEMA5A, SRA1, IGSF3, CHST12, GHR, CRAT, PMEL, LRRC32, SEMA3E, PTEN, FLRT2, SIGLEC14, GNMT, TLR2, CEL, FCRL6, DNAJB12, TAX1BP3, LY6G6D, SRI, CLN5, PTGES2, RNASE2, PENK, CACYBP, TCN1, GDI2, DNAJB4, SNUPN, PROC, CACNA2D3, CFHR3, HIBCH, UNC5D, CCL14, FASN, PAICS, DUT, LARGE1, ARHGEF25, COL10A1, FTL, CST4, LACRT, RELT, OLR1, HSPA1L, LRRC4C, C1S, MMP19, KPNA6, SNPH, IGFBP2, AIF1L, IL2RA, ERO1B, F10, TLE5, TRIM3, NAAA, CPOX, RPN1, MATN3, ALDH6A1, CPLX1, LDHA, NT5C3A, COL28A1, RCN1, ULK3, SIAE, NFKB1, MESD, POGLUT1, CTSE, GSN, PTPRS, LANCL1, RNASE1, CBLN1, ADGRG1, AOC1, CA1, TMEM106A, DPEP2, MMP8, GC, CCL21, PATE4, ADA2, PKLR, PNP, CHRDL2, MAPKAPK2, PF4, RBP5, DDOST, MCF2L, CXCL16, CYB5A, NRP2, HDGF, GNPNAT1, VEGFC, C1QTNF9, PDCD1LG2, CTSO, ALDH3B1, APLP2, FCGR3B, GSTA1, HSD17B14, ENGASE, PLA2G7, FGF23, LINGO1, MANSC1, EPHA4, POFUT3, SEMA6A, CRYGD, CNTN5, CRELD1, A4GNT, RBP1, KLK3, FABP2, ACBD7, ASPN, PSMB4, HMOX1, CNTFR, LCN1, MANF, WFDC5, MLN, PTGR3, SELP, AASDHPPT, PEBP1, PDK1, SERPINE1, INHBC, SH3GLB2, MAN2B2, PYY, TPP1, ASGR1, CTSD, PLAT, THBS3, MANSC4, ART3, RAB21, CCDC134, POLM, SCO2, THBS2, PRCP, NECTIN4, DEF6, VPS26A, PSAT1, DNAJC17, FCN1, SPINT1, MZB1, PTPN9, TNFRSF1A, CD200, UBE2C, VTN, OGN, PZP, SERPINB8, FGR, LTF, FAIM, CCL28, CALCB, B3GALT6, NDRG3, IFNGR1, C1QTNF3, YEATS4, LGR4, NTNG1, LILRA2, COL6A2, SPP1, STAT3, NPTX1, ARSB, APOBEC3G, KLK10, EPHA5, FOLH1, FCN3, AP4M1, HMBS, ANTXR2, BID, TFPI, TNFSF14, CREB3L4
